Paper: PMC10224928
Source: Rummagene, which extracts columns of genes from supplementary tables. Genes are given as human symbols even where the study used another organism, and not in the table's order.

Column: 41467_2023_38919_MOESM5_ESM.xlsx-figure_2-Fig_2B
Genes (37): ADM, ANXA1, ANXA2, BCAN, CD24, CD44, CHI3L1, CST3, DCX, DDIT3, DLL1, DLL3, DNAJB9, FIBIN, GPR17, HEPN1, HERPUD1, HES6, HILPDA, HOPX, LHFPL3, MACROH2A2, MT2A, MT3, NDRG1, NSG1, NSG2, OLIG1, PLP1, RND3, S100B, SLC1A3, SOX4, STMN2, TAGLN3, TUBB3, VIM

Column: 41467_2023_38919_MOESM5_ESM.xlsx-figure_5-Fig_5f
Genes (6): ASCL1, MYF5, MYOG, NEUROD1, NHLH1, NHLH2

Column: 41467_2023_38919_MOESM5_ESM.xlsx-figure_6-Unnamed_16
Genes (17): ADAMTS20, ADGRD1, ANKFN1, ANO10, ARFGEF2, ASCL1, CHAD, COL20A1, CPT1A, ELAC2, ELAVL1, FOXP1, SDK2, SENP1, SULF2, TAFA1, YPEL2

Column: 41467_2023_38919_MOESM5_ESM.xlsx-figure_s1-gene
Genes (8): H1-2, H1-3, H1-4, H2AX, H2AZ1, H2AZ2, MACROH2A1, MACROH2A2

Column: 41467_2023_38919_MOESM5_ESM.xlsx-figure_s2-gene
Genes (10): H1-1, H1-2, H1-3, H1-4, H1-5, H2AX, H2AZ1, H2AZ2, MACROH2A1, MACROH2A2

Column: 41467_2023_38919_MOESM5_ESM.xlsx-figure_s13-Fig_S13d
Genes (45): ABCA1, ABCG1, APOE, ARHGAP20, BRINP1, BRINP3, CD44, CEBPD, CNTN1, COL20A1, ELMO1, ELMOD1, GLUL, H2BC3, HES5, IGFBP5, IRAK2, KCNH1, KIF18B, KLF2, KLF4, MYLIP, MYT1, NRP2, OPTN, PDGFRA, PDP1, PGM2L1, PLPPR1, PPP1R15A, PRAG1, PRKCB, SCG2, SCRG1, SDK1, SLITRK2, SLITRK3, SORCS3, SREBF1, SULF2, TICRR, TM4SF1, UNC5D, ZNF436, ZNF469

Column: 41467_2023_38919_MOESM5_ESM.xlsx-figure_s13-Unnamed_6
Genes (62): ABCE1, ADAR, BST2, DHX58, EGR1, HERC5, HLA-A, HLA-B, HLA-C, HLA-E, IFI27, IFI35, IFI44, IFI6, IFIH1, IFIT1, IFIT2, IFIT3, IFIT5, IFITM1, IFITM2, IFITM3, IFNAR1, IFNAR2, IFNGR1, IFNGR2, IP6K2, IRF1, IRF3, IRF4, IRF5, IRF6, IRF7, IRF9, ISG15, ISG20, JAK1, JAK2, MAVS, MX1, MX2, OAS1, OAS2, OAS3, OASL, PLAC8, PTPN1, PTPN11, PTPN6, RIGI, RNASEL, RSAD2, SAMHD1, SOCS1, SOCS3, STAT1, STAT2, STAT3, TAP1, TLR4, TYK2, XAF1

Column: 41467_2023_38919_MOESM4_ESM.xlsx-ATAC_upregulated-nearest_gene
Caption: All primer sequences and hairpins used in this study have been included as a **Supplementary Data**  Supplementary Data 1
Genes (70): ACTL6A, ADAMTS20, ADCY8, AGBL1, ALPK1, ANKFN1, ANO10, AP2B1, ARFGEF2, ATP8B4, CA10, CAMK4, CASP12, CAVIN2, CHAD, CNOT6L, CNTN5, COL20A1, CPLX2, CSMD2, CSPG4, CYRIA, ELAC2, ELAVL1, EPHB3, FAM124B, FOXN3, FOXP1, GALNT14, IFFO2, ITIH6, JDP2, KCNA3, KCNK2, LRRTM1, MACROD2, MBOAT2, MLH3, MS4A7, NCOA5, NEDD1, NELL1, OPRK1, PDCD7, POLR2F, PRKG1, RNF220, RSPO2, RUFY4, SCGB1C1, SDK2, SEMA5A, SENP1, SHISA3, SLC35D1, SLX4IP, SMIM20, SNCA, SOX5, SPTLC3, STRAP, SULF2, SYT6, TAFA1, TENM4, THSD4, TMEM131L, TMTC2, TNS2, UNC93B1

Column: 41467_2023_38919_MOESM4_ESM.xlsx-ATAC_downregulated-nearest_gene
Caption: All primer sequences and hairpins used in this study have been included as a **Supplementary Data**  Supplementary Data 1
Genes (130): ABI2, ACVR2A, ADAM12, ADAMTSL1, ADGRV1, ADORA2B, ALOX5AP, ALPK2, ANGPT2, ANK2, ANK3, ANXA4, AOPEP, ARL4C, ASXL3, BAGE, BCR, BEX3, BICD1, BMPR1A, BORCS5, C10orf90, C4orf51, CCDC112, CCDC91, CDH2, CHCHD3, CHRDL2, COA1, COBL, COLGALT2, CRIM1, CSMD1, CTAG1A, CUL2, DAB2IP, DCTN5, DMD, DPP6, DST, EML1, EZR, FBXL13, FBXW7, FGFR2, FGGY, FMNL2, FOXO3, FRMD4A, FTO, GLUD2, GMPR, GPC6, GPM6A, GRB10, GRIA3, GXYLT1, HACE1, HMGCR, HMGXB3, HSF2BP, INSYN2A, IPO9, ISCA1, KCNMA1, KIF5C, KL, LAMC2, LHX2, LRMDA, MAGI1, MAGI2, MEF2C, MSN, MYO10, MYO16, NCOA2, NEDD9, NEK10, NFIB, NLRP1, NMT1, NRBF2, NRCAM, NRF1, NTM, NTRK2, NUP35, OSBP2, PEG10, PGCKA1, PLCB1, PLCE1, PMFBP1, PRICKLE2, PSAT1, PUDP, RGS12, RGSL1, RNF180, RNF19B, SCN3A, SEMA3A, SEMA3C, SEMA3D, SERPINE3, SHROOM3, SIPA1L2, SLC16A9, SMIM21, SNTG1, SRGAP3, TAB2, TAF1, TBC1D5, TDRD3, TGFB2, THADA, TIAM2, TMC7, TMEM154, TNFSF18, TNNI3K, TOX, TPST1, TRAM1, TRERF1, TRIO, TSN, WDR70

Column: 41467_2023_38919_MOESM4_ESM.xlsx-MacroH2A2-overlapping_ATAC-Unnamed_5
Caption: All primer sequences and hairpins used in this study have been included as a **Supplementary Data**  Supplementary Data 1
Genes (18): ADAMTS20, ADGRD1, ANKFN1, ANO10, ARFGEF2, ASCL1, ATP2B2, CHAD, COL20A1, CPT1A, ELAC2, ELAVL1, FOXP1, SDK2, SENP1, SULF2, TAFA1, YPEL2
